Source: Rummagene, which extracts columns of genes from supplementary tables. Genes are given as human symbols even where the study used another organism, and not in the table's order.

Genes (7): HGF, CEACAM5, MUC16, MPO, PRL, TIMP1, SPP1
Column: elife-41608-supp7.xlsx-CancerSEEK-Unnamed_4
Caption: consisting of 30 healthy plasma donors analyzed only on the 3–10 strip (Figure 3a, **Supplementary file 7**)  Summary of the detection of proteins from the CancerSEEK panel (provided as an excel file)

Genes (5): MPO, PRL, CEACAM5, SPP1, TIMP1
Column: elife-41608-supp7.xlsx-CancerSEEK-PeptideAtlas2017; elife-41608-supp7.xlsx-CancerSEEK-Unnamed_8

Genes (24): C4BPA, HRG, CLEC3B, PIGR, SERPINF1, GAA, SERPING1, RELN, FGFBP2, LNPEP, APOB, C7, LTF, HSPG2, KRT2, SERPINB11, PTPRG, APOH, ARMH4, C3, AGT, LRG1, C1RL, SVEP1
Column: elife-41608-supp10.docx-0-Gene
Caption: (as evaluated by Gravy score), size, pI or abundance (Figure 4—figure supplement 1 and **Supplementary file 10**)  Brief summary of transfer protein properties in terms of hydrophilicity/hydrophobicity (as evaluated by Gravy score), protein size or pI

Genes (21): SERPINB11, C1RL, FGFBP2, SERPING1, SVEP1, SERPINF1, RELN, CLEC3B, C7, AGT, APOB, GAA, PIGR, APOH, C3, HSPG2, ARMH4, HRG, KRT2, PTPRG, LRG1
Column: elife-41608-supp11.xlsx-Sheet1-Gene
Caption: detailed description of the transferred proteins, including peptides and PSMs can be found in **Supplementary file 11**  Summary of the proteins transferred across the placenta (provided as an excel file)

Genes (145): CHGB, CAPG, GDF15, LTF, ADAMDEC1, ITIH5, CA3, C3, LAMB1, PARVB, F13A1, TFRC, ADAM12, COL6A3, ACAN, HRG, MTTP, TNXB, C8B, SERPINA1, HMCN1, LECT2, GAA, FLNC, ADAM15, SPRR3, GP1BA, CD226, FLT4, PTPRG, CPVL, CLEC3B, CPN2, CD109, ARMH4, HSPG2, SPRR1A, KLK10, LIPC, TF, CDH11, AKAP12, LAMA5, SERPINA11, HABP2, FGFBP2, VWF, SIRPB1, SMR3A, CDH5, SERPING1, CSPG4, VCAN, F13B, AOC3, C4BPA, SERPINF1, GPLD1, RELN, LRG1, HYAL1, PRR4, PCMT1, FUCA2, EGFR, PRAP1, KRT2, CDON, ADH4, FCRL5, C6, PKHD1L1, GC, FGL1, C7, PLXNB2, APOL1, COL11A1, DMKN, CFI, MTAP, ENPP2, OLFM2, C1RL, C8A, H6PD, MMP9, MASP2, COL5A1, CD163, PLA2G7, ABCA10, FGG, ADGRL4, LNPEP, PIGR, APOB, APOA1, ZNF511, SAA4, TNC, HAL, F5, MATN3, C5, PGM1, ESD, ECM1, ADA2, PZP, ADGRF5, CHL1, RNASE1, SUSD5, LAMC1, DSC3, ITIH2, KNG1, MMP11, MAN2B2, STAB1, CRISP3, PGLYRP2, PI16, SERPINB11, SBSPON, COL6A1, ZG16, CFH, TCN2, PON1, CD27, B3GNT3, SVEP1, APMAP, HEXA, SERPINA7, MST1, COL2A1, AGT, SERPINF2, CTSB, ADGRG6, APOH, APOA4
Column: elife-41608-supp9.xlsx-Sheet1-Gene_s
Caption: where the corresponding SNPs were also detected on DNA level in the SNP analysis (**Supplementary file 9**)  Proteogenomics approach combining SNP analysis and plasma HiRIEF to detect proteins containing SAAV in plasma from two mother-child pairs.Table showing 229 unique variant peptides derived from 161 proteins with DNA support from SNP analysis (provided as an excel file)

Genes (443): LRP5, ADAMTS2, EPDR1, PLA1A, SDC2, COL28A1, NARS1, PSG2, TMX3, CNPY4, GART, IL1RAPL1, NUDT1, RFESD, S100A13, MATN4, RPLP0, GALNT13, PSG9, CUL4A, SCARB1, FUT8, FAT2, TOR3A, POFUT2, NISCH, PLOD2, ENDOU, BST2, CUL2, PPP2R5D, OSBPL5, OSBP2, PTPRD, MDGA2, NAA20, CYTL1, SLC6A19, LVRN, INSL5, ALPI, CEP112, NCALD, CPA6, B4GALT4, CBLN3, SORL1, IGSF9, DCAF6, TLR8, TMEM109, PCDHB11, ZG16B, B3GNT9, VSTM2L, STK38, ST8SIA5, DOCK2, PSG8, NPNT, RABGGTA, MMP15, ITSN1, DIPK1A, IGSF22, CHCHD2, C3AR1, CDK6, THOC3, EXTL3, CPXM2, KLHL41, PALM, PPP1R12B, WASL, RPS28, B4GALNT2, FGFBP3, PCDHB5, PCSK2, EPS8L2, CCDC9, OLFML2A, ACTN4, GPD1L, UGT1A4, DPCD, SEZ6, VPS36, ITM2C, NPHS1, FZD8, DYNC1LI2, NLRC4, DSG3, B4GALT6, MPHOSPH8, ST3GAL4, TIAL1, C1QL1, ENPP4, HFE, PCDHGB4, PFDN4, ECHDC1, CRABP2, SCPEP1, NODAL, GBP1, GSDME, PCOLCE2, RPRD1B, NDRG1, EGFLAM, KRT6B, MLN, NCF4, JPT2, C1QTNF9, SDC3, NLGN2, G0S2, PMM2, BAG1, TMEM130, RNF123, DTYMK, MCOLN3, UBE2M, TMPRSS6, REG3G, ATP1B4, EIF2S2, SNRK, CDH8, PSG4, LRP2, KCNE3, UCHL5, TM2D3, EPHA6, QNG1, CHST1, CHPF, C1GALT1C1, NRN1, CELA2B, POTEI, MOB2, P4HTM, GYPA, GDF10, PTPRN2, OTULIN, NUDCD2, PPP6R3, CHST4, MTHFD2, ADPRS, VPS25, NEDD4L, ITGBL1, CDH4, PGAP6, PAEP, STX12, TRABD2A, VAC14, CMAS, ST13, OR2L3, SCYL1, RBKS, INHA, RANGAP1, PCDHB15, CCER2, CCDC15, THTPA, PSG5, EVI2B, PDE12, TAPBPL, P4HA1, TDP1, VWA3B, PLBD1, CRISPLD1, ARSI, SGSH, SEPHS1, ISM2, NUBP1, CLCC1, OGFOD3, PCDHB14, SNF8, EEF1A1, PSG11, NCF1, DEFA5, THSD4, HGH1, GLTPD2, PPCDC, SLIT3, ZNF461, CELA3A, TLL1, COL22A1, ADAM19, ACP7, PSCA, GNG12, PCDHGB6, MBTPS1, USP9X, PCSK1, SHISA5, RPS27, TUT4, CHST7, TOR1A, FBP2, PCDHGA10, WFDC5, RUNDC3A, GAP43, TOR1B, SNX15, PI15, CELSR2, CREB3L3, FARSB, BMP5, LSM8, TYROBP, LRRC17, ARIH2, LGI1, TBCEL, AP1S1, TSC22D2, CIAO2A, BRCC3, NAV2, PCDH8, CARM1, SLC28A1, GTPBP1, VSIG10L, CHMP5, LANCL2, SCRG1, LTK, SRPRA, CMPK2, BORCS6, SUGT1, ADAM11, OR6K2, FGD3, SUB1, SCN3B, PGGT1B, CDH10, GAL3ST4, GTPBP2, TWF1, METTL9, CBR3, PCDHB2, TES, FREM1, B3GALT6, PSMG1, ZP2, OPTN, NAPG, RIMOC1, NRXN2, MACROD1, CHST14, PCDHGA12, ADGRG3, ATG4B, C12orf75, PPIL1, PCDHB7, IGFLR1, AGO3, SCGB1D2, UBL3, TAX1BP3, JPT1, AKAP13, DPP9, HSPA6, PCDHB16, ADO, IQSEC2, HTATIP2, AMPD3, PSG7, ST6GALNAC5, YME1L1, HSPBP1, PIN4, SAFB, MIEN1, PCDHGA11, NR2C2AP, PSG6, ADGRL3, GABARAPL2, ATXN3, SLC27A5, SPRYD3, TYR, CA8, HTRA4, COL7A1, APOBEC2, SPCS3, ZIM2, PPP6C, DUSP23, TAC3, ACBD3, RABGGTB, CIAO1, NPLOC4, TLL2, ELOB, FAF1, LMCD1, PDZRN4, PCDHB4, LALBA, SCARA3, KIAA1549, OLFM3, SNX5, RAP1B, DPYSL4, PAPPA2, CSPG5, MAP1A, PLA2G12B, C6orf120, TMPO, ADAMTS3, DCAF11, PLA2G12A, NADSYN1, WIPI1, JMJD8, VIPR1, SVIP, NUDCD1, PCDHGB7, B3GNT5, TMED4, CDH16, PPP2R5B, CUL5, MCOLN1, CDHR1, FAT3, NPY, FCRL4, LAMC2, FUT1, ITLN2, TPST1, MXRA7, DEK, CSN1S1, TMEM131, PAAF1, CELSR1, VPS37C, ERI3, LYPD2, LYPLA2, CLIC6, PBXIP1, PCDHAC2, MOXD1, CBFB, MALRD1, ANKRD18B, RCN3, CAPRIN1, PLCB4, PTPRC, PCDH19, GAPVD1, SSH3, CD7, RIC8A, SYNM, PPIH, ALPP, CTPS1, PPP6R1, OS9, GATD1, PKN1, KIAA0319, TBC1D13, STAM, VAMP3, ERVW-1, GASK1B, CASQ1, CHST13, GMPS, A4GALT, C1QTNF4, SMC2, ATP6V1D, PCDH7, PCDH10, GK, BAG5, COLGALT1, RNF13, RPE, MOCS2, PPM1L, SCN1B, NCS1, DLGAP4, GRIA3, NMNAT3, SH3GL1, FUT6, SEMA3C, RBP1, MTURN, SHTN1, COL17A1
Column: elife-41608-supp4.xlsx-HiRIEF_611_unique_PSM-Gene_ID_s
Caption: loads and pI intervals in total 3053 proteins were identified in the optimization experiments (**Supplementary file 4**)  Summary of the overlap analysis between the 3053 proteins identified in the HiRIEF optimization experiments (protein, peptide and PSM data) and the proteins reported in the 2017 version of the PeptideAtlas database.In total 611 genes were uniquely detected by plasma HiRIEF compared to the PeptideAtlas 2017 build and proteins currently targeted with affinity proteomics assays. Comparative gene ontology enrichment analysis of the HiRIEF unique proteins showed that there was an enrichment of Golgi membrane proteins and MHC complex proteins (provided as an excel file)

Genes (873): RPS23, DOK2, TRIM25, PRSS23, GALNT4, TRA2B, OGDH, PCYT2, AIMP2, MOB3C, SMC3, KRT34, MMS19, COX6C, PHB2, TRIP12, RAB3GAP1, CKAP5, SEPTIN9, RTN2, RPL22, MYH10, NCKAP1L, APOC2, CTNNA1, PDHB, UTRN, PLEKHF2, CPSF6, CLTB, MGST3, UBE2L6, MYO18A, UBA6, HNRNPA0, RAB1B, FUBP1, COX5B, RPL31, HADHA, DCTD, CYB5B, RPS10, TAOK1, QPRT, MYOF, TOMM70, CNP, OPA1, GLRX5, VAV3, ABHD11, CACYBP, CNBP, HEATR1, THRAP3, ATP6V0D1, LDB3, TARDBP, HOGA1, PDCD5, HAL, SERBP1, CNST, AKR7A3, RTN1, RPL8, RPL11, NBEAL2, MYH1, EXOC4, GLDC, TCTN3, TUBB6, CRACD, LAMB3, NDUFS2, AP2M1, DKC1, TRIM58, BPHL, TST, MYOM1, SCAMP2, RPA1, SLIRP, FEN1, SUOX, RGCC, PMPCB, ACTN3, PFKP, KRT3, ALDH1B1, SFXN3, PPP2R5A, SLC25A3, BCAT2, ATP5PF, ATP1A1, ALDH18A1, TJP2, ATP5PD, SRSF2, AKR1C4, ACADS, ARHGEF7, EIF3L, FUBP3, ACTB, ALDH5A1, NHERF2, CD34, MOB4, SPTBN2, DTD1, SPCS2, PFDN2, RDH11, COX7A2, VSIG8, KRTAP13-2, MVP, LACRT, FIS1, ALDH2, ANKRD28, TBXAS1, STRN, HADHB, FARP1, MYH6, DNAJA1, RGS10, CS, PAFAH1B3, MYL4, CTDSPL, HSD17B12, GATM, FLII, SLMAP, MYADM, SAA2, HDDC3, NPTN, MTDH, DYNC1H1, RPS12, MAGED2, PPP1R12A, RPL7, AHSP, LYPLAL1, TUBB3, NPC1, NEDD8, ALDH4A1, SMS, MYH4, GPD2, SNRNP200, ATOX1, NRGN, HDAC6, SF1, LYPLA1, CALHM4, CRYAB, MAN2C1, TOR4A, ETFB, PURA, GNPNAT1, SPR, PDLIM5, SNRPE, TMED8, CYC1, KRT4, PTMS, MZB1, NUMA1, COX4I1, LAMTOR5, UPF1, SLC25A6, EPB42, CPT2, ARL6IP5, KRT84, SMU1, GP9, DDX3X, ANP32E, COPB1, IKBKB, VPS16, MAOB, NOLC1, SRSF1, HBM, PLGRKT, MAP1B, AK2, GNB4, ACTC1, HINT2, DCLK1, INPP4B, GGT7, HEMGN, SPINK7, SAMHD1, DDRGK1, SRSF5, ARPC5, RPS4X, TSPAN9, PPA2, FARSA, DMTN, ACADM, PC, MFSD1, KRT38, AK4, DDX1, EDF1, BZW1, RPS14, SRP14, PRPF19, UAP1, HP1BP3, SLC9A9, HMGA1, MAGT1, SF3B1, CD151, ROCK1, SMARCA4, ACADSB, TRIP10, UQCRB, TPST2, NEU2, GCSH, CRYBB1, KPLCE, KRTAP13-4, APOL2, PIN1, RAB35, CGN, SRP68, ARL3, QARS1, GET3, RPL23, KRTDAP, PPP1CC, NDUFA2, SKAP2, HMGCS2, FERMT2, EIF2B1, NLRX1, RHOA, SHMT2, USP47, PPIC, GLS, PLP2, DDOST, SEC23A, WDFY1, HBZ, ECHDC2, ARPC1A, APPL2, ARHGEF1, AGPS, RAB37, MCU, ADSS1, GMPPA, GIPC3, UNC45A, ACOX1, KRT76, UBE2V1, IGLL1, PPP1R9B, ARHGAP10, RAB6A, HECTD3, SEC24C, RPS15A, NEK7, CIRBP, COASY, CALM1, TTC7B, GMDS, MYRF, NAPSA, ELAVL1, SARNP, HIBCH, ACAP2, LRPPRC, CASS4, DOK1, HSD17B11, PDIA5, KRTAP4-4, IDH3A, AGMAT, TIPRL, RTCB, TUBB4A, FGFR1OP2, KPNA6, GSTM4, LECT2, MCTS1, LPP, CLINT1, RPS2, COX5A, RPL15, CRYZ, SNRPA, LPCAT3, TXN2, RRAS, SAMM50, MBLAC2, STRN4, KRT32, KRTAP11-1, BCAP31, EIF3M, MGP, SHMT1, ABHD14B, TFF3, CLDN5, NDUFS6, RBM25, ABI1, SLAIN2, RALB, TSPAN33, DDX5, TMEM63A, HGD, ATP2A2, GNMT, ZMPSTE24, NUP214, SMR3B, TTC38, MNDA, CYFIP1, RBM14, GNG11, B4GALT2, ESYT2, BBOX1, GNA13, MICAL1, VDAC3, EXOC2, RPL21, NCKAP1, CLPS, FHIT, ARHGAP45, DUSP14, MTSS1, PIP4P2, CLTCL1, RPS20, GNB5, AKAP19, ABCB6, IRGQ, IFT25, MTCH2, RBBP9, SF3B6, PCCA, CISD2, ACMSD, TSPAN32, CYBB, RPL24, DMGDH, MYO1C, MTHFS, GRK6, NECAP2, SYTL4, RIN3, RHOF, UBQLN2, DHX15, ELMO1, CNN2, AQP1, AP3D1, ZC3HAV1, TRPM4, ISOC2, HNRNPH3, APIP, ALDH1L1, SCP2, TRIM28, GALK1, RPS5, ELFN1, DAD1, BTLA, HNRNPUL2, GPR37, OAT, STT3B, MYBPC3, MYCT1, PEX11B, CTNND1, BKGD, SLC2A3, KLHL12, SDHA, VDAC1, MMUT, GGCT, NNMT, KIF2A, GCN1, C1orf198, ACSF3, PGM5, NNT, RPS24, PURB, RASGRP2, CSDE1, SLC25A20, TNFAIP8, IMMT, PTGS1, ACSL4, ABRACL, ATP2C1, VPS13A, SNRPD1, ABHD10, GNAZ, ATP6V0A1, UFD1, RPL13, FGGY, ATP5MF, SLC25A5, TTC36, RBM3, KRT81, EEF1E1, LONP1, PRKG1, CBX1, COPS6, FAM162A, HADH, SPRING1, ITPR1, TOM1L2, LOC102724560, RAB13, MFAP4, HSPB7, STIM1, FLOT2, STRN3, KRTAP4-2, MGLL, NEB, SORBS2, COPG1, HRNR, RAB8A, SPRYD4, FNTA, ACTR10, VPS26B, COL10A1, MUC2, PTPN12, SQOR, RPL6, REEP6, SARDH, DNPH1, ACTG2, ZC3H4, PTTG1IP, LRRC25, PCBP2, ATP5F1C, MCEE, SLFN14, ALDH8A1, P2RX1, SYCN, TMT1A, PSMF1, EFR3A, DOK3, TMEM43, COX6B1, GSTZ1, GRPEL1, TREH, S100A16, HNRNPF, GATD3, TPMT, LAMTOR2, RNASE6, GNAQ, EMD, RPL23A, RFTN1, CDS2, SRRM1, GGACT, NSUN2, CLIP2, OAS3, BCLAF1, STXBP5, EPS15, EML4, WBP2, SCCPDH, KRTAP19-5, SNRNP70, PTGR2, DNASE2, TUFM, SRSF7, ATP5IF1, ARL6IP1, SRSF10, SEC13, ATP4A, TOR1AIP1, RHOC, AP2A2, NADK2, ABHD14A, UFL1, RPRD2, PRKAR2B, NRAS, RPL3, SDSL, KIF5B, ATP5MG, HNRNPM, DHRS7, RAB18, EHD2, TGFB1I1, HDHD3, ST6GAL2, SEC61A1, EWSR1, ARPC5L, EPN1, ACOX2, LARS1, TNNI1, UQCRC2, ACP2, RPL17, NEK9, COXFA4, EEF1A2, LRRC59, DMKN, TMED9, ATP6V1H, ACTN2, BOLA2, CHCHD3, ADD3, CRAT, BCL2L13, ATP8A1, CALCOCO1, FUS, B3GNT7, GNAI1, ANO6, KRT85, RPS8, AOX1, APOC4, MDP1, ADHFE1, GAMT, IPO11, HACD3, SMPX, RPL32, PLD4, DDX17, STUM, HNRNPUL1, SLC25A1, PLCD1, HMGB2, STON2, VDAC2, TNIK, MYH3, ASAP2, VAMP8, SCYL2, SUN2, EIF3I, CERS2, XRCC5, CEL, NDUFB10, ATP5PB, CHST11, PRKDC, NDUFA8, CRIP2, CD177, DPYS, OPRPN, ADIRF, CLYBL, CNOT1, HMGN5, DAZAP1, HSPB6, TRPC6, ABAT, SLC25A11, RAP1A, CMIP, RPS13, CD9, VAMP7, SDCBP, NQO1, STX4, NDUFV2, CYB5R1, OSTM1, RTRAF, RAB21, CTH, SUCLA2, SEC22B, RAB5B, HMGCL, COPA, HEPHL1, AP1M1, AK3, AGFG1, ERH, GOLGB1, AGXT2, ARHGAP6, HSD17B4, MPI, VAPB, IRAG1, HEPACAM2, HLA-B, CCAR2, CHMP6, RCN2, FCER1G, B4GALT3, DHX9, GUCY1A1, IVD, EIF3H, SLC44A1, COPG2, STEAP3, CYTH2, ATL3, RPL19, STOM, DAAM1, TMED10, TIMM50, SLC7A5, PMPCA, SRRT, TTC27, UPB1, ARF6, RPL10, EPHX1, TRIP6, SH3GLB1, SORBS3, TWSG1, PICALM, ETFA, CPT1A, NDUFA5, LOX, LHFPL2, SPRR3, KRT75, BTF3, FKBP15, RGN, KRTAP4-3, LRRC47, P3H1, RAB5A, PNKD, PCBD1, PTPN18, IARS2, DDX21, RTN3, DCTN5, RPS16, PTPRA, RAB8B, PLAA, RPS15, LIMA1, AP1G1, AASS, NIT1, CLDN3, RALY, TSNAX, FCGR3A, DNM1, CLTA, GALNT16, H4C2, FKBP3, SMTN, RBBP7, RPLP1, CBR4, SNX3, SMIM1, SFPQ, SRPX, GIT1, XDH, SLC25A24, ATP2A3, SUCLG2, TLN2, CC2D1B, GNB2, ASPDH, ALYREF, SERPINB4, AGXT, WIPF1, UBASH3B, SLC1A5, NSDHL, MYO1G, RAB3GAP2, PTK2B, ITFG1, KRT71, UBA2, NIPSNAP2, MCM2, STXBP1, ABCC4, NIPSNAP3A, ATP5ME, SEPTIN5, EIF5B, PGRMC2, ACSL5, KALRN, SRPRB, STX11, DPY30, FRMD4B, CRYM, ADGRB3, PPP1CA, AP3B1, EIF3E, SNRPD3, ACADVL, C1orf116, SAR1A, GNG5, LRBA, LETM1, VIL1, PRKACB, ALDH7A1, FTO, PI4KA, FXYD2, SUCLG1, HSPA2, UQCRC1, USO1, KRTAP13-1, ALDH6A1, RAP1GAP2, DHCR7, ATL1, STOML2, MARS1, MAVS, ADH1B, PRKAR2A, ARL8B, CMTM6, RPL4, NASP, SEC11A, ARF5, SULT1A3, SLC9A1, PHPT1, RAB6B, AMACR, RPL30, NOC2L, DNAJA2, CAD, GMPR2, LEAP2, ANKFY1, CLIP1, ZCCHC8, SACM1L, ARPC4, AMY1A, SNTB1, COPE, CUBN, REEP5, GNAI3, TOR1AIP2, NCKIPSD, ELN, KRT7, RGS18, GAST
Column: elife-41608-supp4.xlsx-PPA2017_unique-ENSG00000003056

Genes (747): DYNLRB1, IL4, SLC25A18, PDE2A, IL15, FGF18, CSNK1D, PGR, CXCL3, CSNK2A2, WNK3, LILRA5, RPS6KB1, SKAP1, ISG15, TIMP3, FES, TLR4, TNFRSF10D, EFNA4, GDF5, CXCL14, PODXL2, CASP8, FKBP1B, SMAD5, CCNA2, BRF1, NADK, HMGN1, PAG1, H2AZ1, RPS27A, CALB1, IL17A, ELANE, GSTA3, H3C11, DPP6, FLRT1, PES1, CSNK2B, STK16, IL19, TEC, PGC, CDH12, CASP10, PSIP1, H3C1, ACVRL1, MKI67, IFNA10, IL6, IRAG2, FGF17, WASF3, PLK1, IL33, IPCEF1, PPP1R2, IL13RA2, TPO, LGALS2, BCL6, CXCL11, IL11, ENTPD2, TAB2, FUT5, MDM2, CLSPN, MMP12, DLL4, IL13, IL23R, LTA, FOSB, IL5, IFNL2, MAPKAPK3, HS3ST3B1, LCMT1, TSLP, MAPK11, CD164, NMT1, RIGI, NFATC3, IFNL1, PLA2G5, EFNA2, TNXB, SRPK2, PRKCG, TNFSF9, ARHGEF5, IL20RA, INPPL1, TNFRSF25, H3C8, TBK1, MAP3K7, RSPO3, TK1, FLT3LG, TCL1A, EDA, LAT2, BMP2, GSTM1, FUT3, PRKAB1, STK17B, BCL2A1, PRSS2, MAPK13, ARHGEF12, TFAM, CD274, ADCYAP1, PRKAB2, ICA1, LRRTM3, CA10, IL10, NTF4, BCR, FGF7, CBL, MAPK12, FGR, BIRC2, CCL3L3, CCNB1, OAS1, IFNA7, IFNL3, XIAP, IRAK4, BCAR3, MMP13, LIN7B, THPO, LPO, HK2, NCR1, SIGLEC6, PTHLH, PXN, LAYN, NGF, FGF4, CORIN, TBP, MAPT, NOS3, KIRREL3, COL4A3, CHKB, HAVCR1, SCAMP3, CCL18, CXCL12, LGALS8, KLK14, TNFSF4, EHMT2, TREM1, CNTF, ADAMTS4, TNFSF15, PRKN, ICOS, CAMK1D, MAPKAPK2, BCL2, CHEK2, CCL4, CXCL9, CXCL1, PSPN, SOST, PTPN2, NRG4, KLK13, CLEC4A, TRAF2, SST, IL22, PBK, PEX5, FGF9, EREG, PRTN3, CCL17, CHEK1, BIRC3, ARTN, FCGR1A, DAPK2, NINJ1, CA9, IL2RB, IBSP, RPS6KA5, IFNA1, JAK2, TACSTD2, FCRL3, PTH1R, MOG, MCL1, ADGRE2, PLA2G2E, GDF9, CBLIF, IFNA13, CCL1, LRRTM1, FASLG, TMPRSS5, PDE7A, PIK3CG, KREMEN2, APBB1IP, NCR2, BMPER, PDE1A, CRH, MBD4, DEFA1, NR3C1, FCRL2, IL1RN, SFRP5, IL24, CRIPTO, SIT1, NRTN, CDKN1A, IL22RA1, PLXNA4, NCR3, SCT, NFATC1, CLEC1A, HDAC8, FCRL6, EDA2R, C4B, MAGED1, TNF, CYP3A4, NFKBIA, F2R, GPC2, ERCC1, MMEL1, COL4A4, LAIR1, DEFA1B, IFNLR1, CALB2, DKK1, CNTNAP2, IL34, IRF9, FGF16, CLEC4G, PTGS2, IL10RA, CDK5, RB1, KAT6A, EGFL7, IL37, TNFSF14, TIMP4, SLAMF8, CRX, WNT7A, PLA2G10, FGF23, HEXIM1, PLCG1, CCNC, FXN, CLEC7A, VASH1, SMAD1, HBEGF, CXCL13, CA5A, QPCT, GSAP, ERG, ABL1, BANK1, EPHA5, UBC, AZU1, EFNB3, FADD, DFFA, DKK4, EPOR, PDE9A, HAPLN1, BIRC5, KIR2DL4, MAEA, MST1R, MAPK10, PYY, MFRP, IL17D, SNX4, BTC, IL18RAP, PAK3, AMHR2, IL17B, AKT2, RBM39, OCM, LYPD1, NOMO1, SHC1, STX6, DDX19B, EGLN1, NF2, KL, XG, CLEC4C, EDN1, CCL5, CFC1, IL36R, CLEC4D, FGF12, CCL13, CCL20, SPRY2, CXCL8, CTF1, CASP2, CXCL17, CD79B, OLR1, SUMO3, TNFSF18, CCL4L2, CCL27, HEMK2, PRKAA1, PRKRA, HIF1A, CD4, DRAXIN, BTN3A2, RNF43, CCL8, IL32, H2BC21, BAMBI, SIRT5, NTF3, CD40LG, IL36B, IL17C, PGF, KPNA1, NAA15, BPI, ARPP19, BCL2L2, WIF1, SLAMF6, HGF, POMC, MTOR, CRLF2, ZNRF3, MATK, IL12B, IL18R1, ARID3A, CD207, TAFA5, RAC3, TXLNA, IFNG, TNFSF11, TACC3, RELT, LILRB4, PRSS22, NBN, CCL24, LTB, IFNW1, AMN, MAPKAPK5, FOXO1, WASF1, MICB, IL23A, PIM1, H3C6, RSPO2, ESR1, RNASE3, AGRP, CCL11, CBX5, CCL26, CXCL10, DKKL1, TIGAR, FCRLB, PGA4, PIK3R1, IKBKG, MPL, BIRC7, ZBTB16, CLEC6A, TCL1B, EPO, PIANP, FXYD5, IL12RB1, FGF1, LILRB5, HSPA1A, CXCL6, TGFB3, ITGB1BP1, DCX, RPS6KA3, AURKB, COL4A5, CSF3R, LCK, VEGFA, CCN6, PF4, EFNA3, CTLA4, H3C4, GSTA1, F3, PRLR, HIPK3, TNFRSF13B, GDNF, MAX, HHLA2, CD63, MMP17, CPXM1, PDP1, RGS8, GZMB, NUDCD3, CCL3, METAP1D, IL2, MYC, KLK12, TANK, AREG, MGMT, LGALS4, PIAS4, SORCS2, CXCL5, CD300C, NXPH1, COL4A6, EIF4EBP2, HPGD, SMAD3, CDK1, IL31, ADAMTS15, ARNT, BMPR1A, BAD, HMGCR, FGF10, IL1RAPL2, FGF8, CGA, GZMH, CRYZL1, LOXL2, COMMD7, MAP2K6, IMPDH1, CFC1B, STAT6, KEAP1, TRIM5, ACVR1B, NPPB, CHST2, VEGFB, TNFRSF11A, MYD88, AIP, PPY, IL22RA2, DPP10, SEMA3E, AIMP1, CLEC10A, TNFRSF10A, TNFRSF10B, CCL22, IL36A, CEBPB, TNFRSF6B, CCN4, UBE2G2, PIK3AP1, PFKFB2, MIF, EDAR, WNT9A, HAT1, BDNF, PRKCI, BMP7, DYRK3, LAMA1, KIR3DL2, IL7, FLI1, NME2, SIRT1, IL3RA, PRKCZ, CHST6, HMOX2, FGF6, LAIR2, ARSB, KLRD1, CAMKK1, ZAP70, FAM107A, RAD51, ULBP3, TLR3, SIRT2, BMX, BCL2L2-PABPN1, SELPLG, COL23A1, MAPK8, IRF1, RASSF2, CA14, TDRKH, LYAR, PTEN, UNC5D, INS, NCK1, MAP2K4, NR1D1, AURKA, ABL2, GRP, CCL28, PILRB, LHB, PAK4, FGF5, CKAP2, NANOG, PVALB, CCL7, IL12RB2, CCN1, CCND1, SPHK1, IL36RN, EPHA10, MVK, IFNGR2, CD69, HCK, STX8, PPIE, EDIL3, TYK2, IL1A, PDE4D, LTBR, FRS2, ULBP1, DHH, FGF20, CX3CL1, TNFRSF9, COL2A1, TNFRSF13C, H3C12, TOP1, IFNB1, IL17F, WFIKKN1, OSM, RNASEH1, SPHK2, CD200, RPS6KA1, CXCL2, CCL2, GAL, IL25, CSF3, GPC5, NMNAT1, LCORL, KLRF1, GZMA, FGF2, CD83, SERPINA9, CDKN1B, RXFP1, IL1B, IFNA2, TNFRSF18, IL20, CD244, TNFSF13, PSEN1, NOG, SMAD2, IL9, CDK8, KLK4, DGKZ, ROBO3, TGFA, ZBTB17, SH2D1A, PPID, USP25, TSHB, IRAK1, CMA1, PDPK1, TNFSF8, AKT3, CLCF1, TNFRSF4, H2AC25, CCL19, MAP1LC3A, TRIM21, MBP, ENTPD3, IL12A, KIF23, CCL25, FOLH1, XCL1, SLITRK5, HDGFL2, OMG, FER, ING1, PTK6, PRTG, SPOCK1, IL15RA, SH2B3, RLN3, COL8A1, IL27, BACH1, CD38, STX1A, OPTC, PROK1, TP53, AXIN1, NLGN4X, TOP2B, NAAA, EPAS1, CD5, NRG1, DAB2, MMP16, CDK5R1, CSF2, FABP9, CA7, ALDH3A1, FCAR, STX16, FGF19, CREB1, H3C7, PRKAA2, DNAJC19, C2, ITGB6, OCIAD1, TMPRSS15, STUB1, IL3, TPSG1, TYMS, PAX9, PAK5, IL18, ITGB1BP2, LRRK2, RRM2B, OCM2, HDAC1, HNF4A, FGF21, IL17RB, ADGRG5, CD80, SPINT2, GREM1, DSCAM, PDE11A, CD70, JUN, LIF, INSL4, RLN2, NFKBIE, CSH2, USP8
Column: elife-41608-supp4.xlsx-751_affinity_assay_unique-ENSG00000101282

Paper: PMC6519984
